Paper: PMC7464197
Gene lists read by software from the paper's tables and supplementary files (Rummagene). Names were converted to human gene symbols, whatever the organism studied; row order is not kept.

Column: genes-11-00876.nxml--Genes
Caption: theta (θ) compared to Pi (π), as well as a significant negative Tajima’s D (**Table 2**)  Population genetic parameters and the ratio of nonsynonymous to synonymous substitution rate for each mitochondrial geneATP6ATP8COX1COX2COX3CYTBND1ND2ND3ND4ND4LND5ND6
Genes (13): MT-CYB, MT-CO2, MT-ATP8, MT-ND5, MT-ND1, MT-CO1, MT-CO3, MT-ND3, MT-ND4L, MT-ND2, MT-ATP6, MT-ND6, MT-ND4
